Paper: PMC6407496
Gene lists read by software from the paper's tables and supplementary files (Rummagene). Names were converted to human gene symbols, whatever the organism studied; row order is not kept.

Column: mmc6.xlsx-HepG2-Unnamed_5
Caption: ASPRIN SNPs and SNPs associated with diseases and traits in the NHGRI GWAS catalog.29 **Tables S5**  Table S5. ASPIRIN SNP GWAS Correlation HepG2
Genes (278): ABCA1, ABCA7, ABCG2, ABHD12, ACAD10, ADCY9, AFP, AHCYL2, AHRR, ANXA4, APEH, APOB, ARID2, ARPC2, ASB1, ATP11A, ATRIP, ATXN2L, BABAM1, BACH1, BAG6, BARD1, BAZ2A, BCKDK, BOLL, BPTF, BSN, C11orf65, C3, CABLES1, CACNA1D, CANX, CAPZA1, CCDC57, CCHCR1, CCND1, CD2AP, CD58, CDK6, CEP43, CEP85, CFB, CIBAR1, CLCN3, CLN3, CLOCK, CLPTM1L, CMIP, CMSS1, CNIH2, CNNM2, COMMD10, CPLANE1, CSNK1A1, CTSH, CTSS, DAGLB, DAZAP1, DCBLD1, DDAH1, DDR1, DDX55, DIP2B, DNAH1, DNAJB2, DOK6, DPEP3, EDC4, EFCAB5, EHBP1, EIF4G3, ELL, ELL2, ELOVL2, ELP6, EMC9, ENTPD6, ERAP1, ERAP2, ETF1, EXO1, F5, FAM184B, FANCI, FARP2, FBXL19, FDFT1, FES, FGB, FNDC4, FOXP4, FUT6, GARRE1, GCDH, GDF5, GFOD2, GNA12, GREB1, GSDMB, GTF2H4, HAAO, HEMGN, HIF1AN, HJV, HLA-C, HLF, HMBOX1, HMGA2, HMGCR, HNF4A, HPGDS, IGF1R, IGF2BP3, IKZF3, ILF3, INPP4A, INPP5D, IP6K3, ITGA11, ITIH1, ITIH3, ITPR3, JAK2, KCTD10, KDM3B, KIAA0232, KIZ, KLHL5, LCORL, LDLR, LNPEP, LRP5, LRRC58, LRRC8D, MAEA, MAGI1, MALT1, MAML1, MAML2, MAP3K11, MERTK, MLLT10, MMAB, MOV10, MPHOSPH9, MPP3, MRPL37, MST1, MTRFR, MYSM1, NAA25, NAP1L1, NFATC3, NFIA, NGEF, NID1, NIPBL, NOP9, NOS1AP, NPC1L1, NT5C3B, NT5DC2, NUBPL, NUCKS1, NUP153, OGFOD2, PAH, PBRM1, PCBD2, PCGF3, PCMTD2, PDIA5, PGM1, PGS1, PITPNM2, PKD1L3, PKDCC, PLCD4, PLEC, PLEKHA1, PLEKHG6, POLG, POLR1D, PPCDC, PPP1CC, PPP4R3B, PPP6R3, PRKCA, PROCR, PRRC2A, PSMB10, QTRT1, RABEP2, RALY, RBMS1, REEP5, RELN, RERE, REV3L, RFWD3, RNF10, RNF114, RNF123, RPN1, SCN1A, SDCCAG8, SGSM2, SH2B1, SHB, SKOR2, SLBP, SLC19A2, SLC22A4, SLC22A5, SLC39A14, SLC44A4, SLC5A6, SLC7A5, SLTM, SMG6, SNORC, SNTB1, SPATA2, SPATA31H1, SPTLC3, SRPK2, ST3GAL4, STAG1, STAU1, STK24, STK36, STX17, STX4, STX6, STXBP4, SYCE2, SYCP2L, TAF3, TAOK1, TASOR, TBC1D8, TCEA3, TCF7L2, TCFL5, TFPI, TGFBR1, TGFBR2, TMEM135, TMEM263, TNFRSF1A, TNIP1, TNXB, TOX3, TPGS2, TRAPPC12, TRIM24, TRIM26, TRPM7, TTLL4, TYK2, UBE2D2, UBE2O, ULK3, UQCC1, USP10, USP22, VKORC1, WASL, WNT16, XYLB, YAP1, YWHAG, ZBTB20, ZDHHC6, ZNF142, ZNF512, ZNFX1, ZSCAN25

Column: mmc7.xlsx-K562-Unnamed_5
Caption: SNPs associated with diseases and traits in the NHGRI GWAS catalog.29 Tables S5 and **S6**  Table S6. ASPIRIN SNP GWAS Correlation K562
Genes (255): AAK1, ABCF2, ABL2, ACTN4, AGAP2, ALDH1A2, ANAPC10, ANGPTL4, ANTXR2, ARID2, ASCC3, ASPM, ATP2B1, BABAM1, BACH1, BAD, BAZ1B, BAZ2A, BCL7A, BCL7B, BLTP3A, BRWD1, C11orf65, CA8, CAMKMT, CAPN15, CAPZA1, CAPZB, CARS1, CBS, CCDC57, CCND1, CD2AP, CD46, CD53, CENPF, CEP120, CEP43, CERS2, CFB, CFH, CFHR5, CHD9, CHP1, CIT, CKAP5, CLEC16A, CLPTM1L, CNDP2, CNIH2, COMMD10, CTSS, DENND4A, DENND4B, DGKZ, DIPK1A, DNAJC6, DNHD1, DTL, DYRK1A, EDC4, EFCAB5, EIF3E, EIF4G3, ELL, ELL2, ELOVL2, ELP4, EPB41, ERI1, EVI5, EXO1, FAF1, FAM89A, FANCI, FBXL19, FDFT1, FERMT3, FNDC4, GAB2, GATAD2B, GDF5, GFOD2, GNAS, GNMT, GOLGA3, GOLPH3L, GP6, GTPBP10, HAUS2, HBA1, HELQ, HERPUD1, HFE, HJV, HK1, HLA-A, HMBOX1, HMGCR, HROB, ICAM5, IGF2BP1, IL23R, ILRUN, IMMP2L, INPP4A, IP6K3, ITPR3, JMJD1C, KCNH2, KCNJ11, KIZ, KLHL5, LAMB1, LDLR, LGR6, LMAN2L, LMBRD1, LPGAT1, LPL, LRRC8B, LRRC8C, LSM1, MACO1, MAD1L1, MAEA, MAPK1, MAPKBP1, MCM3AP, MDM4, MED23, MED24, METTL25B, MICA, MLN, MLXIP, MLXIPL, MOV10, MPV17L2, MRM2, MRPL37, MS4A3, MTMR4, MTR, MYB, MYO9A, MYSM1, NAA25, NAPRT, NARS2, NFATC3, NIPBL, NOL10, NPC1, NPLOC4, NUBP2, NUP153, NUTF2, OPN1SW, OR10Z1, ORC4, PABPC4, PAX8, PCGF3, PCM1, PCSK9, PDXDC1, PFKM, PHF20, PIGQ, PIK3C2A, POC5, POLD1, POLG, POT1, PPARGC1B, PPCDC, PRKAR2B, PRKCB, PROCR, PSKH1, PSMC3, PUS7, PYGM, RAB40C, REEP3, REEP5, RELN, RERE, REV3L, RFX7, RIT1, RNASET2, RNF114, RNF146, RNF19A, RNF207, RPS6KA1, RPS6KB1, RREB1, RSPO2, SCMH1, SDHAF4, SEPHS1, SF1, SKI, SKOR2, SLBP, SLC37A4, SLC44A4, SLC5A6, SLC7A6, SMAD3, SP7, SPATA31H1, SPDYE9, SPINDOC, SPTA1, STIP1, STK11, SYCP2L, TARBP1, TBL2, TCF19, TGFBRAP1, THADA, TIMELESS, TM9SF4, TMEM263, TMEM50A, TNFAIP8, TNXB, TPCN2, TRIM26, TRIM33, TRPS1, TULP4, TUSC3, TYK2, UBE2L3, UIMC1, UQCC1, USP15, VPS13C, WASL, WDR36, WRN, YDJC, YIPF1, YWHAG, ZAN, ZFPM1, ZNF512, ZNF544, ZNF638

Column: mmc4.xlsx-K562-Table_S3_Mapping_and_peak_calling_statistics_for_eCLIP_datasets_in_K562_cell_line
Caption: for RBPs in HepG2 and K562 cell lines are given in Tables S2 and **S3**  Table S3. eCLIP Mapping and Peak Calling Stats K562
Genes (91): AARS1, AGGF1, AKAP8L, AUH, BUD13, CPSF6, CSTF2T, DDX24, DDX3X, DDX42, DDX55, DDX6, DGCR8, DHX30, DROSHA, EFTUD2, EIF4G2, EWSR1, FAM120A, FASTKD2, FASTKD4, FMR1, FTO, FXR1, FXR2, GEMIN5, GNL3, GPKOW, GTF2F1, HLTF, HNRNPA1, HNRNPK, HNRNPL, HNRNPM, HNRNPU, HNRNPUL1, IGF2BP1, IGF2BP2, ILF3, KHDRBS1, KHSRP, LARP4, LARP7, LIN28B, LSM11, METAP2, MTPAP, NCBP2, NONO, NPM1, NSUN2, PPIL4, PRPF8, PTBP1, PUM2, PUS1, QKI, RBFOX2, RBM15, RBM22, RBM27, RO60, RPS11, RPS3, RPS5, SAFB2, SBDS, SERBP1, SF3B1, SF3B4, SLBP, SLTM, SMNDC1, SND1, SRSF1, SRSF7, TAF15, TARDBP, TIA1, TNRC6A, TRA2A, U2AF1, U2AF2, UCHL5, UPF1, XRCC6, XRN2, YBX3, YWHAG, ZNF622, ZRANB2

Column: mmc3.xlsx-HepG2-Table_S2_Mapping_and_peak_calling_statistics_for_eCLIP_datasets_in_HepG2_cell_line
Caption: peak calling statistics for RBPs in HepG2 and K562 cell lines are given in **Tables S2**  Table S2. eCLIP Mapping and Peak Calling Stats HepG2
Genes (75): AGGF1, AUH, BCCIP, BUD13, CDC40, CSTF2, CSTF2T, DDX3X, DDX55, DDX59, DDX6, DGCR8, DHX30, DKC1, EFTUD2, EIF3D, EIF3H, FAM120A, FASTKD2, FASTKD4, FKBP4, FUBP3, GRSF1, GRWD1, GTF2F1, HNRNPA1, HNRNPC, HNRNPK, HNRNPL, HNRNPM, HNRNPU, HNRNPUL1, IGF2BP1, IGF2BP3, ILF3, LARP4, LARP7, LIN28B, LSM11, NCBP2, NKRF, NOL12, PCBP2, PPIG, PRPF8, PTBP1, QKI, RBFOX2, RBM15, RBM22, RBM5, RO60, RPS3, RPS5, SF3A3, SF3B4, SFPQ, SLTM, SMNDC1, SND1, SRSF1, SRSF7, SRSF9, SUB1, SUGP2, SUPV3L1, TAF15, TIA1, TRA2A, U2AF1, U2AF2, UCHL5, XPO5, XRCC6, XRN2
